Source: Rummagene, which extracts columns of genes from supplementary tables. Genes are given as human symbols even where the study used another organism, and not in the table's order.

Genes (8): ALB, BMAL1, BMP6, H2AX, NME1, PPARG, THRB, TSC22D1
Column: 6452182.f1.xlsx-Regulatory_Pathway1-Entity1_Name
Caption: PPARG_HSCC: detailed results of pathway analysis and mega-analysis for PPARG and HSCC relationship study  Click here for additional data file

Genes (7): ALB, BMAL1, BMP6, H2AX, NME1, THRB, TSC22D1
Column: 6452182.f1.xlsx-Regulatory_Pathway1-Entity2_Name
Caption: PPARG_HSCC: detailed results of pathway analysis and mega-analysis for PPARG and HSCC relationship study  Click here for additional data file

Genes (14): CCR2, CFTR, CSF1, EGR1, IGF1R, MYC, PPARG, RAC1, RNF8, RPS6KB1, SP7, STAT3, TERT, TWIST1
Column: 6452182.f1.xlsx-Regulatory_Pathway2-Entity1_Name
Caption: PPARG_HSCC: detailed results of pathway analysis and mega-analysis for PPARG and HSCC relationship study  Click here for additional data file

Genes (13): CCR2, CFTR, CSF1, EGR1, IGF1R, MYC, RAC1, RNF8, RPS6KB1, SP7, STAT3, TERT, TWIST1
Column: 6452182.f1.xlsx-Regulatory_Pathway2-Entity2_Name
Caption: PPARG_HSCC: detailed results of pathway analysis and mega-analysis for PPARG and HSCC relationship study  Click here for additional data file

Genes (21): ALB, BMAL1, BMP6, CCR2, CFTR, CSF1, EGR1, H2AX, IGF1R, MYC, NME1, PPARG, RAC1, RNF8, RPS6KB1, SP7, STAT3, TERT, THRB, TSC22D1, TWIST1
Column: 6452182.f1.xlsx-Expression_LFC-geneName
Caption: PPARG_HSCC: detailed results of pathway analysis and mega-analysis for PPARG and HSCC relationship study  Click here for additional data file

Paper: PMC7193298
